Paper: PMC8343164 (part 5 of 6)
Gene lists read by software from the paper's tables and supplementary files (Rummagene). Names were converted to human gene symbols, whatever the organism studied; row order is not kept.

Column: mmc7.xlsx-DE_LPC_cluster9_additional_1-Unnamed_0; mmc7.xlsx-DE_LPC_cluster9_additional_1-gene
Caption: Multimedia component 7
Genes (2041): AATF ABCA5 ABCE1 ABHD5 ABI1 ABRACL ACAP2 ACAT2 ACBD6 ACLY ACOT7 ACOT9 ACP1 ACSL3 ACTB ACTG1 ACTL6A ACTN1 ACTR2 ACTR3 ADAM8 ADAM9 ADH5 ADIRF ADISSP ADK ADM ADRB2 ADRM1 AFF4 AGPAT5 AGTRAP AHCY AHNAK AHSA1 AIMP1 AIMP2 AK2 AK4 AKAP9 AKR1B1 AKR7A2 ALCAM ALDH1A1 ALDH1A3 ALDH2 ALDH3A1 ALDH3A2 ALG3 ALKBH7 ALYREF AMIGO2 AMZ2 ANAPC11 ANAPC15 ANKRD12 ANLN ANP32A ANP32B ANP32E ANTKMT ANTXR2 ANXA1 ANXA11 ANXA2 ANXA3 ANXA5 ANXA7 AOPEP AP1M2 AP1S1 AP2M1 AP2S1 AP3D1 AP3S1 APEH APLP2 APOBEC3A APOBEC3C APOD APOE APP APRT AQP3 AREG ARF1 ARF3 ARHGAP18 ARHGAP29 ARHGAP5 ARHGDIA ARHGDIB ARHGEF12 ARID4B ARID5B ARIH1 ARL2 ARL2BP ARL4A ARL4C ARL5B ARL6IP4 ARL6IP5 ARMC1 ARMC10 ARPC1A ARPC1B ARPC2 ARPC3 ARPC4 ARPC5 ARPC5L ARRDC3 ASCC3 ASH1L ASNS ASPM ATAD2 ATAD3A ATF3 ATF4 ATG3 ATG5 ATIC ATOX1 ATP1A1 ATP5F1A ATP5F1B ATP5F1C ATP5F1D ATP5F1E ATP5IF1 ATP5MC1 ATP5MC3 ATP5MF ATP5MG ATP5MJ ATP5MK ATP5PB ATP5PF ATP5PO ATP6V0B ATP6V1D ATXN10 AUP1 AURKA AURKAIP1 AURKB AXL B2M B3GNT5 BACE2 BAD BAG1 BAIAP2 BANF1 BASP1 BAX BBC3 BBLN BCAM BCAP29 BCAP31 BCAR3 BCCIP BCKDK BCL2L12 BCL6 BEX2 BEX3 BHLHE40 BHLHE41 BID BIRC5 BLOC1S1 BMAL2 BMP2 BMS1 BNIP3 BOC BOLA3 BOP1 BRAF BRCA1 BRD2 BRD7 BRI3BP BRIX1 BRK1 BRMS1 BSG BTG1 BTG2 BTG3 BUB3 BZW1 C11orf24 C11orf58 C11orf96 C12orf57 C12orf75 C19orf53 C1QBP C1R C1S C1orf122 C3orf52 CA2 CAB39 CACYBP CALD1 CALM2 CALM3 CALML3 CALR CALU CAMK2N1 CAMLG CANX CAP1 CAPG CAPN1 CAPN2 CAPRIN1 CAPZA1 CAPZB CARHSP1 CARS1 CARS2 CASP14 CAV1 CAV2 CAVIN3 CBLC CBR1 CBX3 CBX5 CCDC124 CCDC167 CCDC34 CCDC85B CCK CCM2 CCN2 CCNA1 CCNA2 CCNB1 CCNB1IP1 CCNB2 CCNC CCND1 CCND2 CCNI CCNL1 CCT2 CCT3 CCT4 CCT5 CCT6A CCT7 CCT8 CD151 CD24 CD320 CD55 CD59 CD74 CD81 CD9 CD99 CDC123 CDC20 CDC25B CDC37 CDC42 CDC42EP4 CDC6 CDCA3 CDCA4 CDCA7 CDH13 CDK1 CDK4 CDK6 CDKN1A CDKN1C CDKN3 CDT1 CEBPB CEBPD CEMIP2 CENPA CENPE CENPF CENPH CENPK CENPM CENPN CENPU CENPW CENPX CEP55 CFAP251 CFAP298 CFD CFI CFL1 CFLAR CHAF1A CHCHD1 CHCHD10 CHCHD2 CHCHD3 CHCHD5 CHD2 CHD6 CHEK1 CHL1 CHLSN CHMP1B CHPF CIAO1 CIAO2A CIAO2B CIB1 CINP CIRBP CISD1 CISD2 CISD3 CITED2 CITED4 CKAP2 CKAP4 CKB CKLF CKS1B CKS2 CLDN1 CLDN4 CLDN7 CLEC2B CLIC1 CLK1 CLMB CLNS1A CLPP CLPTM1L CLSPN CLSTN1 CLTA CLTB CLTC CLU CMAS CMC1 CMSS1 CMTM6 CMTM7 CNIH1 CNIH4 CNN2 CNN3 CNOT7 COA1 COA3 COA4 COA6 COL17A1 COL18A1 COMMD4 COMMD6 COMMD8 COPB1 COPB2 COPE COPRS COPS3 COPS5 COPS6 COPS9 COPZ1 COTL1 COX17 COX20 COX5A COX5B COX6A1 COX6B1 COX7A1 COX7A2 COX7A2L COX7B COX8A COXFA4 COXFA4L2 CP CPA4 CPAMD8 CREB5 CREBRF CREG1 CRELD2 CRLF1 CRTAC1 CRYAB CSAD CSE1L CSNK2B CSRNP1 CSRP2 CST3 CSTA CSTB CTDNEP1 CTNNAL1 CTNNBIP1 CTPS1 CTSC CTSF CTSZ CTTN CXADR CXCL1 CXCL14 CXCL2 CXCL3 CXCL8 CYB5A CYBA CYBRD1 CYC1 CYCS CYLD CYRIB DAD1 DAPL1 DARS1 DAZAP1 DAZAP2 DBI DBNL DCAF13 DCBLD2 DCN DCPH1 DCTN2 DCTPP1 DCUN1D5 DDAH2 DDIT3 DDIT4 DDR1 DDT DDX1 DDX17 DDX18 DDX39A DDX3X DDX46 DDX5 DEF8 DEFB1 DEGS1 DEK DENND2C DENND4A DENR DEPDC1 DERA DESI1 DFFA DGUOK DHCR24 DHCR7 DHFR DIAPH3 DKC1 DKK1 DKK4 DLD DLGAP5 DMKN DNAJA1 DNAJA2 DNAJB1 DNAJB4 DNAJB9 DNAJC15 DNAJC21 DNAJC4 DNAJC7 DNAJC9 DNMT1 DOCK5 DRAP1 DSC2 DSC3 DSG2 DSG3 DSP DST DSTN DTD1 DTYMK DUSP1 DUSP10 DUSP23 DUSP4 DUSP5 DUT DYNC1H1 DYNC2I2 DYNLL1 DYNLT1 DYNLT2B EBNA1BP2 EBP ECHDC1 ECHS1 ECI2 ECM1 ECT2 EDN1 EEF1B2 EEF1E1 EEF2 EFHD2 EFNA1 EFNB1 EGR1 EGR3 EHF EI24 EIF1 EIF1AX EIF1B EIF2AK4 EIF2S1 EIF2S2 EIF2S3 EIF3A EIF3B EIF3D EIF3I EIF3K EIF3M EIF4A1 EIF4A2 EIF4E EIF4E2 EIF4EBP1 EIF4G1 EIF4G2 EIF5 EIF5A EIF5B EIF6 ELAVL1 ELF1 ELF2 ELF3 ELOB ELOC ELOVL1 ELOVL6 EMB EMC4 EMC6 EMC8 EMG1 EMP1 EMP3 EMX2 ENO1 ENOPH1 ENY2 EPAS1 EPC1 EPCAM EPN1 EPRS1 ERCC1 ERF ERG28 ERGIC2 ERH ERICH5 ERO1A ERRFI1 ESD ETFA ETHE1 ETS2 EXOSC3 EXOSC4 EXOSC8 EXOSC9 F3 FAM107A FAM111B FAM120A FAM133B FAM174C FAM3C FAM53C FANCI FARSA FARSB FASN FASTKD4 FAT1 FAU FBXO22 FBXO32 FCGRT FDFT1 FDPS FDX1 FEN1 FERMT1 FEZ1 FGF5 FGFBP1 FGFR3 FH FIBP FIS1 FJX1 FKBP1A FKBP3 FKBP4 FLII FLNA FLNB FNIP1 FOS FOSB FOSL1 FOSL2 FOXC1 FOXN3 FOXQ1 FSCN1 FST FTH1 FTL FXYD3 FXYD5 FYB1 G0S2 G3BP1 GABARAPL1 GADD45B GADD45GIP1 GALE GALNT1 GALNT2 GALNT3 GAPDH GART GAS1 GCSH GDI2 GEM GEMIN6 GFUS GGCT GGH GHITM GINS2 GIPC1 GJA1 GJB2 GJB3 GJB5 GLCE GLO1 GLRX2 GLRX3 GLRX5 GLUL GMNN GMPPB GMPS GNA15 GNAI2 GNAL GNAS GNB1 GNB2 GNG5 GNL3 GNPNAT1 GOLGB1 GOT2 GPAA1 GPATCH4 GPBP1 GPHA2 GPI GPNMB GPX8 GRB2 GRB7 GRINA GRK6 GRPEL1 GRSF1 GSN GSPT1 GTF2A2 GTF2B GTF2E2 GTF2H5 GTF3A GTF3C6 GTPBP4 GUK1 H1-10 H2AZ1 H2AZ2 H3-3B H4C3 HACD3 HARS1 HAS3 HAT1 HAUS1 HAX1 HBEGF HBP1 HCAR2 HCAR3 HCFC1R1 HDAC1 HDAC2 HDDC2 HDGF HDHD5 HDLBP HEBP2 HECA HELLS HERPUD1 HES1 HEXIM1 HIGD1A HIKESHI HINT1 HIPK3 HIVEP2 HLA-A HLA-B HLA-C HLA-E HLA-F HM13 HMBS HMGA1 HMGA2 HMGB1 HMGB2 HMGB3 HMGCR HMGN1 HMGN2 HMGN3 HMMR HMOX2 HNRNPA1 HNRNPA2B1 HNRNPA3 HNRNPAB HNRNPC HNRNPD HNRNPF HNRNPH1 HNRNPH3 HNRNPK HNRNPM HNRNPR HOMER3 HOPX HPRT1 HRAS HSBP1 HSD17B10 HSD17B12 HSP90AA1 HSP90B1 HSPA1A HSPA1B HSPA4 HSPA8 HSPA9 HSPB1 HSPB8 HSPD1 HSPE1 IAH1 IARS1 IARS2 ICMT ID1 ID2 ID4 IDH1 IDI1 IER2 IER3 IER5 IFFO2 IFI16 IFI6 IFITM2 IFITM3 IFNGR1 IFNGR2 IFRD1 IFRD2 IGF2BP2 IGFBP2 IGFBP3 IGFBP6 IKBIP IL18 IL1B IL6R IL6ST ILF2 ILF3 ILK IMMT IMP3 IMP4 IMPDH1 IMPDH2 INHBA INO80C INTS13 INTS6 IPO5 IRAK1 IRF1 IRF2BP2 IRF6 IRS2 ISOC2 ITGA3 ITGA6 ITGAE ITGB1 ITGB1BP1 ITGB4 ITGB6 ITM2B ITPKC ITPRIPL2 IVNS1ABP JAGN1 JMJD1C JOSD2 JPT1 JPT2 JTB JUN JUNB JUND KARS1 KCNK6 KCNMA1 KDELR1 KDELR2 KDM6B KHDRBS1 KIAA1217 KIF20B KIF23 KIF5B KLF10 KLF2 KLF3 KLF4 KLF5 KLF6 KLF7 KLF9 KLHL21 KLHL24 KLK10 KLK5 KMT2A KMT2E KNSTRN KPNA2 KPNB1 KRT12 KRT13 KRT15 KRT16 KRT18 KRT19 KRT5 KRT6A KRT7 KXD1 LAD1 LAMA3 LAMC2 LAMP2 LAMTOR1 LAMTOR2 LAMTOR5 LAPTM4B LARS1 LDHA LDHB LEPROTL1 LGALS1 LGALS3 LGALSL LIMA1 LLPH LMAN2 LMNA LMNB2 LMO4 LMO7 LONP1 LONRF1 LPAR6 LRR1 LRRC42 LRRC59 LRRFIP2 LSM1 LSM12 LSM2 LSM3 LSM4 LSM5 LSM6 LSM7 LSP1 LTAP1 LTB4R LTBP4 LTV1 LUC7L3 LY6D LY6E LY6K LYAR LYPD3 LYPLA1 LYRM4 MACF1 MACROH2A1 MAD2L1 MAFB MAFF MAFG MAGOHB MAL2 MALL MALSU1 MANF MAP2K1 MAP2K2 MAP3K2 MAP3K8 MAP4 MAP4K4 MAPK13 MAPKAP1 MAPKAPK3 MARCKS MATN2 MAZ MBOAT2 MCFD2 MCL1 MCM3 MCM4 MCM5 MCM6 MCM7 MCTS1 MCUR1 MDFI MDH1 MDH2 MDM4 ME2 MEAK7 MED13 MED13L MED31 MEF2A MEIS1 MEIS2 MELK MESD METRN METTL26 METTL5 METTL9 MFF MGARP MGAT4B MGST1 MICOS10 MICOS13 MIDN MIS18A MKI67 MKNK2 MLEC MLF1 MLF2 MLX MMAB MMADHC MMP10 MNAT1 MND1 MOCS2 MORF4L2 MOXD1 MPG MPHOSPH6 MPRIP MRGBP MRPL1 MRPL11 MRPL12 MRPL13 MRPL14 MRPL15 MRPL16 MRPL17 MRPL18 MRPL19 MRPL20 MRPL21 MRPL22 MRPL27 MRPL28 MRPL3 MRPL35 MRPL36 MRPL37 MRPL39 MRPL4 MRPL40 MRPL41 MRPL42 MRPL43 MRPL44 MRPL47 MRPL48 MRPL51 MRPL52 MRPL57 MRPL58 MRPL9 MRPS10 MRPS12 MRPS14 MRPS15 MRPS16 MRPS18B MRPS18C MRPS2 MRPS21 MRPS22 MRPS23 MRPS25 MRPS26 MRPS33 MRPS34 MRPS35 MRPS5 MRPS7 MRTO4 MSANTD3 MSI2 MSMO1 MSN MT-ATP6 MT-ATP8 MT-CO3 MT-CYB MT-ND1 MT-ND2 MT-ND3 MT-ND4L MT-ND6 MT1E MT1X MT2A MTAP MTCH2 MTDH MTHFD1 MTHFD1L MTHFD2 MTIF2 MTLN MTPN MTX1 MTX2 MUC15 MVD MXI1 MYADM MYBL2 MYC MYDGF MYH9 MYL12A MYL12B MYL6 MYLIP MYO10 MYO1B MYOF MZT1 MZT2A MZT2B N4BP2L2 NAA10 NAA20 NAA50 NABP2 NACA NAE1 NAMPT NANS NAP1L4 NAPRT NARS1 NASP NAXE NCAPD2 NCAPG NCLN NCOA7 NCS1 NDRG1 NDUFA11 NDUFA12 NDUFA8 NDUFA9 NDUFAB1 NDUFAF2 NDUFAF3 NDUFAF8 NDUFB10 NDUFB2 NDUFB3 NDUFB5 NDUFB6 NDUFB7 NDUFB8 NDUFB9 NDUFC2 NDUFS2 NDUFS3 NDUFS5 NDUFS6 NDUFS7 NDUFS8 NDUFV1 NDUFV2 NDUFV3 NEDD8 NEDD9 NETO2 NFAT5 NFE2L2 NFIA NFIB NFIL3 NFKB1 NFKBIA NFKBIZ NHP2 NICOL1 NIFK NIP7 NIPA2 NIT2 NKTR NME1 NME3 NME4 NMRK1 NMU NOC2L NOL7 NOP10 NOP53 NOP56 NOPCHAP1 NPM1 NPM3 NQO1 NR1D1 NR2F2 NR2F6 NR4A1 NR4A2 NRARP NRG1 NSD2 NSDHL NSMCE1 NT5DC2 NT5E NTM NTMT1 NTNG1 NTRK2 NUCLEOLIN NUDC NUDCD2 NUDT1 NUDT15 NUDT22 NUDT5 NUF2 NUFIP2 NUP37 NUPR1 NUSAP1 NUTF2 NXN OAZ1 OCIAD1 OCIAD2 ODC1 OGT OLA1 OLFM1 ORC6 ORMDL2 OSER1 OSR2 OST4 OSTC OVOL1 P3H2 P4HB PA2G4 PABPC4 PAFAH1B3 PAICS PALLD PARK7 PARP1 PAX6 PBK PBX1 PCBD1 PCBP1 PCF11 PCLAF PCMT1 PCMTD1 PCNA PDAP1 PDCD10 PDCD2 PDCD4 PDCD5 PDCD6 PDCL3 PDHA1 PDIA3 PDIA4 PDIA6 PDLIM2 PDLIM5 PDLIM7 PDXK PDZD11 PELI1 PER1 PER2 PERP PET100 PFDN1 PFDN2 PFDN4 PFDN5 PFDN6 PFKP PFN1 PFN2 PGAM1 PGD PGK1 PGLS PGM1 PGP PHACTR4 PHB1 PHB2 PHF1 PHF19 PHF3 PHF5A PHGDH PHLDA1 PHLDA2 PHLDB2 PIK3C2G PIK3R1 PIM3 PIN1 PKM PKMYT1 PKP3 PLAUR PLCG2 PLEC PLEK2 PLEKHJ1 PLGRKT PLIN3 PLK1 PLK3 PLS3 PLXDC2 PMAIP1 PNISR PNRC1 PNRC2 POLD2 POLDIP2 POLE4 POLR1G POLR2A POLR2E POLR2F POLR2H POLR2I POLR2J POLR2K POLR2L POLR3G POLR3H POLR3K POMP POP4 POP5 POP7 PPA1 PPA2 PPDPF PPIA PPIB PPID PPM1G PPP1CA PPP1CC PPP1R10 PPP1R12B PPP1R14B PPP1R14C PPP1R15A PPP1R1B PPP2R1A PPP4C PPTC7 PRDM2 PRDX1 PRDX2 PRDX3 PRDX4 PRDX6 PRELID1 PRELID3B PRKAG2 PRKAR2A PRKDC PRMT1 PRNP PROCR PRPF31 PRPF40A PRR13 PRRG4 PRSS23 PRSS3 PRXL2A PSAP PSAT1 PSMA1 PSMA2 PSMA3 PSMA4 PSMA5 PSMA7 PSMB1 PSMB2 PSMB3 PSMB5 PSMB6 PSMB7 PSMC1 PSMC2 PSMC3 PSMC4 PSMC5 PSMC6 PSMD1 PSMD11 PSMD12 PSMD13 PSMD14 PSMD2 PSMD3 PSMD4 PSMD6 PSMD7 PSMD8 PSME2 PSME3 PSMF1 PSMG1 PSMG2 PTGDS PTGES PTGES2 PTGES3 PTHLH PTK2B PTN PTPN11 PTS PTTG1 PUF60 PWP1 PYCARD PYCR1 PYGB PYGL QDPR RAB21 RAB32 RAB34 RAB38 RAB5C RAB5IF RAB8A RABGAP1L RABGGTB RABL6 RAC1 RAC2 RAD23A RAD23B RAD51AP1 RAD51C RAI14 RALA RALGDS RALY RAN RANBP1 RANGAP1 RAP1B RAP1GDS1 RAP2B RAPH1 RARS1 RASSF6 RBBP6 RBBP7 RBBP8 RBCK1 RBIS RBM17 RBM39 RBX1 RCC1 RCN2 RDH11 RDX REEP3 REEP5 REL RER1 RESF1 RETREG1 REXO2 RFC2 RFC4 RGS10 RGS12 RGS20 RHOA RHOB RHOC RHOD RIC3 RIOK3 RMDN1 RNASEH1 RNASEH2C RND3 RNF126 RNF181 RNPEP RORA RPA3 RPE RPL10 RPL10A RPL12 RPL13 RPL13A RPL22L1 RPL24 RPL26L1 RPL27A RPL3 RPL30 RPL32 RPL34 RPL35A RPL36 RPL36A RPL37 RPL37A RPL39 RPL39L RPL41 RPL6 RPL7L1 RPL9 RPLP1 RPN1 RPS11 RPS15A RPS19BP1 RPS2 RPS20 RPS21 RPS27 RPS27L RPS28 RPS29 RPS3A RPS4X RPS6KA4 RPS6KA5 RPS8 RPS9 RPSA RRAGA RRAS RRAS2 RRM1 RRM2 RRP1B RRP36 RRP7A RSRC2 RSRP1 RSU1 RTCA RTCB RTRAF RUVBL1 RUVBL2 RWDD1 RWDD4 RYBP S100A10 S100A11 S100A13 S100A14 S100A16 S100A2 S100A4 S100A6 S100A9 SAA1 SAC3D1 SACK1A SAR1B SAT1 SCAND1 SCARA3 SCD SDC1 SDCBP SDF2L1 SDHB SDHC SEC11A SEC13 SEC61B SEC61G SELENOF SELENOK SELENOM SELENOP SELENOT SELENOW SEM1 SEPHS1 SERBP1 SERF2 SERINC1 SERINC2 SERPINB1 SERPINB6 SERPINE1 SERPINE2 SERPINF1 SERPING1 SERTAD1 SET SF1 SF3A3 SF3B2 SF3B5 SF3B6 SFRP1 SFT2D1 SGK1 SH3BGRL3 SH3BP1 SH3YL1 SHMT2 SIGMAR1 SIK3 SINHCAF SIVA1 SKA2 SLBP SLC16A1 SLC16A3 SLC19A2 SLC25A1 SLC25A11 SLC25A24 SLC25A3 SLC25A37 SLC25A39 SLC25A5 SLC25A6 SLC26A2 SLC2A1 SLC35F6 SLC38A1 SLC38A2 SLC38A5 SLC39A4 SLC43A3 SLC48A1 SLC4A7 SLC52A2 SLC6A6 SLC75A1 SLC7A5 SLC7A8 SLIRP SLK SLPI SLX9 SMARCA4 SMARCA5 SMARCC1 SMC1A SMC2 SMC3 SMC4 SMDT1 SMG1 SMIM12 SMIM15 SMIM30 SMS SMTN SMYD2 SNCA SND1 SNF8 SNRNP25 SNRNP40 SNRPA SNRPA1 SNRPB SNRPB2 SNRPC SNRPD1 SNRPD2 SNRPD3 SNRPE SNRPF SNRPG SNU13 SNX17 SNX3 SNX5 SNX6 SNX7 SOCS3 SOD2 SORD SOX4 SOX9 SPAG9 SPARC SPARCL1 SPCS1 SPCS2 SPCS3 SPHK1 SPINK6 SPINT2 SPRYD7 SQLE SQOR SQSTM1 SRA1 SRGAP1 SRI SRM SRP19 SRP72 SRP9 SRPK1 SRSF3 SRSF5 SRSF9 SSB SSBP1 SSNA1 SSPN SSR1 SSR3 SSRP1 SSU72 STAMBP STEAP1 STIP1 STK17A STMN1 STMP1 STOML2 STRAP STUB1 SUB1 SUCLG1 SUGCT SUGT1 SUMO1 SUMO2 SUN1 SUPT16H SURF4 SYAP1 SYF2 SYNCRIP SYNE2 SYNGR1 SYNPO2 SYPL1 SYT8 TACC3 TACSTD2 TAF10 TAF7 TAF9 TAGLN2 TALDO1 TAPBP TARS1 TBCA TBCB TCEA1 TCEAL8 TCF25 TCOF1 TCP1 TENM2 TENT5A TEX30 TFDP1 TFG TFPI2 TGFBI TGIF1 THBS1 THOC7 THOP1 THRAP3 TIGAR TIMCC TIMM10 TIMM13 TIMM17A TIMM50 TIMM8A TIMM8B TIMMDC1 TIMP1 TIMP3 TINAGL1 TINCR TIPARP TIPIN TIPRL TK1 TKT TLE4 TLE5 TM4SF1 TM7SF3 TMA7 TMBIM6 TMED2 TMED9 TMEM106C TMEM126A TMEM126B TMEM134 TMEM141 TMEM147 TMEM14A TMEM14B TMEM14C TMEM160 TMEM167A TMEM256 TMEM40 TMEM54 TMEM59 TMEM70 TMEM91 TMOD3 TMPO TMSB10 TMSB4X TMX1 TNFAIP3 TNFAIP8 TNFRSF12A TNFSF10 TNNT1 TNS4 TOB1 TOB2 TOMM22 TOMM40 TOMM7 TOP2A TP53BP2 TP63 TPD52L1 TPGS2 TPI1 TPM1 TPM2 TPM3 TPM4 TPRKB TPT1 TPX2 TRA2A TRA2B TRAM1 TRAP1 TRAPPC1 TRAPPC3 TRAPPC4 TRIAP1 TRIB1 TRIB3 TRIM28 TRIM29 TRIP13 TRIP6 TRMT112 TSC22D1 TSC22D2 TSC22D3 TSEN34 TSFM TSLIG1 TSPAN1 TSPAN4 TSPAN5 TSPO TSPYL2 TSR1 TSR3 TSTD1 TTC1 TUBA1A TUBA1B TUBA1C TUBA4A TUBB TUBB2A TUBB4B TUBB6 TUBG1 TUBGCP2 TUFM TUSC2 TUSC3 TUT4 TWF1 TWF2 TXN TXNDC17 TXNDC9 TXNIP TXNL1 TXNL4A TYMP TYMS TYW3 U2SURP UAP1 UBA2 UBALD2 UBB UBC UBE2B UBE2C UBE2D2 UBE2E3 UBE2F UBE2I UBE2J2 UBE2L3 UBE2M UBE2N UBE2S UBE2T UBE2V2 UBL5 UCHL3 UCHL5 UCK2 UFD1 UGCG UHRF1 UMPS UPK1B UPP1 UQCC2 UQCC3 UQCR10 UQCR11 UQCRB UQCRC1 UQCRC2 UQCRFS1 UQCRH UQCRQ UROS USP1 USP14 USP53 VAMP2 VARS1 VASP VAV3 VBP1 VCP VDAC1 VDAC2 VDAC3 VIM VMA21 VMP1 VPS25 VPS29 VPS35 VRK1 WAC WARS1 WDR1 WDR18 WDR54 WDR77 WEE1 WFDC2 WNT7A WSB1 WSB2 WTAP XPO1 XPOT XRCC5 XRCC6 XRN2 XTBD1 YARS1 YARS2 YBX1 YBX3 YDJC YIF1A YPEL3 YPEL5 YWHAB YWHAE YWHAH YWHAQ ZBTB20 ZBTB43 ZC3H12A ZC3H15 ZCRB1 ZDHHC12 ZDHHC3 ZFAND5 ZFP36 ZFP36L1 ZFP36L2 ZMYM2 ZNF217 ZNF511 ZNF593 ZNF644 ZNF706 ZNRD2 ZSWIM6 ZWILCH ZWINT

Column: mmc4.xlsx-cluster_9_vs_epithelial_cluster-Upstream_Regulator
Caption: Multimedia component 4
Genes (751): ABL1 ABL2 ACKR1 ACP1 ACTN4 ADIPOQ AFF1 AFF4 AGT AHNAK AHR AKIRIN2 AKT1 ALDH1A1 ALOX15B AMD1 ANGPT2 ANXA2 APBB1 APC APOE APP AQP11 AQP7 AR ARHGAP31 ARHGDIG ARNT ARNT2 ASS1 ATAD2 ATF2 AURKA AZGP1 BACH1 BATF3 BCAS3 BCKDHA BDKRB1 BDKRB2 BDNF BGN BHLHE40 BIRC5 BMP2 BMP4 BMP7 BPTF BRAF BRCA1 BRD2 C9orf72 CASR CASZ1 CAV1 CAV3 CAVIN1 CBX3 CBX4 CBX7 CCDC88C CCL25 CCL5 CCN1 CCN2 CCN3 CCN4 CCND1 CCNT1 CD22 CD28 CD36 CD38 CD40LG CD74 CDC25B CDC37 CDC45 CDH1 CDH4 CDK8 CDKN1A CDKN1B CDKN1C CDKN2A CDX2 CEBPB CENPX CHD1 CHEK1 CHRNA5 CHUK CISH CLEC4G CNBP CNOT1 CNOT3 CNOT9 CNR1 COL18A1 COL1A1 CPEB1 CREB1 CRHR1 CRTC1 CRYAB CSDE1 CSF2 CSF2RA CSF2RB CSF3 CSNK2A1 CSNK2B CTDSP1 CTNNA1 CTNNB1 CTNND1 CTR9 CTSG CUL1 CUX1 CUX2 CXCL13 CXCL2 CXCR2 CXCR3 DAB2IP DACT3 DAXX DCLK1 DDR1 DDR2 DDX17 DDX21 DDX5 DGCR8 DLX2 DLX3 DOCK8 DOK2 DOT1L DPF2 DRAP1 DROSHA DUSP1 DUSP2 DUSP4 DVL1 E2F3 E2F5 ECE1 EDN1 EEF1A1 EFNA1 EFNA2 EGF EGFR EGLN1 EGR2 EHD2 EHF EIF2S1 EIF4E ELAVL1 ELL ELL2 ELMO1 ELN EMD ENG ENO1 EP300 EPAS1 EPCAM EPHB4 EPHX2 EPO EPOR ERBB2 EREG ERF ESR1 ESR2 ETS1 ETS2 ETV1 ETV3 EXT1 EYA1 F2 F7 FANCD2 FBN1 FEZF1 FGF1 FGF2 FGF8 FGFR1 FGFR2 FGFR3 FGFR4 FN1 FOS FOSL1 FOXA1 FOXC1 FOXD1 FOXN4 FOXO1 FOXO3 FOXO6 FOXP3 FRMD6 FUBP1 FZD7 FZD8 G0S2 GABBR1 GADD45A GATA2 GATA5 GATA6 GBP1 GDF2 GFI1B GLIPR1 GNA12 GNA14 GNA15 GNAQ GNL2 GPC3 GPER1 GPR183 GPR65 GPX4 GRAP2 GRHL2 GSK3B GSTP1 GTF2I H1-2 H1-3 HDAC2 HDAC3 HDAC4 HDAC5 HDAC7 HDAC9 HES6 HEY1 HGF HIF1A HIF3A HINFP HIPK1 HIRA HIVEP2 HLA-B HLX HMGA1 HMGA2 HMGB2 HMOX1 HNF1B HNRNPA1 HNRNPC HNRNPK HNRNPU HOXA13 HOXA5 HOXA9 HOXB4 HOXB5 HRAS HSD17B4 HSP90AB1 HSPA9 HSPG2 HSPH1 HTATIP2 HTRA1 HTT HUNK HUWE1 IAPP ICAM1 IFNAR1 IFNB1 IFNG IGF1 IGF2 IGFBP7 IKBKB IKBKE IKBKG IKZF1 IKZF3 IL10 IL13 IL15RA IL17A IL17RA IL19 IL1A IL1B IL2 IL22 IL2RA IL2RB IL3 IL37 IL4 IL5 IL6 IL9R ING4 INS INSR IRAK2 IRAK4 IRF2 IRF4 ITCH ITGA2 ITGA3 ITGA9 ITGAL ITGB1 ITGB1BP1 ITGB4 JAG1 JAG2 JUN JUNB JUP KCNE3 KDM1A KDM3A KIF3A KLF11 KLF13 KLF2 KLF9 KRAS KRIT1 KSR1 LAMA3 LCAT LCN2 LEP LGALS1 LGALS3 LGI1 LIF LIMK1 LIPE LMTK3 LOX LTB LTB4R2 LTBP4 LY96 LYL1 LZTS2 MACROH2A1 MAD1L1 MAP2K1 MAP3K11 MAP3K3 MAPK10 MAPK13 MAPK14 MAPK3 MAPK7 MAPK8 MAPK9 MAPKAPK2 MAPKAPK3 MAX MAZ MBP MC1R MDGA2 MED1 MED12 MED13 MED13L MED25 MED26 MEF2A MEMO1 MEOX2 MET MGAT5 MICU1 MKNK1 MLLT3 MMP1 MMP2 MMP7 MPL MRE11 MRTFA MRTFB MS4A1 MSGN1 MST1R MSX1 MTF1 MTPN MXD1 MXI1 MYB MYC MYCN MYD88 MYH9 NAB2 NAE1 NCOA1 NCOA5 NCR2 NDN NDRG1 NDST1 NEDD4 NEK6 NEK7 NELFB NEU3 NEUROD4 NEUROG2 NFATC1 NFATC2 NFATC3 NFKB1 NFKB2 NFKBIA NGF NHERF2 NIBAN2 NKX2-3 NKX3-1 NME2 NOG NOSIP NOSTRIN NOTCH1 NPAT NPC2 NPSR1 NR1H4 NR3C1 NR3C2 NR4A2 NRG1 NRG2 NSMCE3 NTRK2 NUMBL NUPR1 OCLN ODC1 OMG OSM PAEP PARD6A PARM1 PAX3 PAX4 PCBP1 PCBP2 PCDH11Y PDCD4 PDGFB PDGFC PDGFD PDGFRA PDLIM2 PDLIM7 PDS5B PELP1 PGR PHB2 PIM1 PIM2 PIM3 PLA2G10 PLA2G4A PLAT PLAU PLD1 PLG PLK2 PLK4 PLSCR1 PNN PODXL POU2F2 PPARA PPP1R13L PPP1R1B PPP2R3A PPP2R5A PPP5C PRDM2 PRKAA1 PRKACB PRKAG3 PRKCA PRL PROKR1 PROM1 PSENEN PSMB10 PSMB11 PSMB8 PSMB9 PTAFR PTBP1 PTEN PTGER4 PTGES PTGES3 PTGS2 PTH PTK2B PTP4A2 PTP4A3 PTPA PTPN3 PTPRJ PUF60 PURA PURB PXN RAC1 RACK1 RAF1 RAMAC RARA RARG RASSF1 RB1CC1 RBBP4 RBBP7 RBCK1 RBM14 RBM24 RBMS1 RBMS3 RBPJ RELA RELB RET RFX1 RFX2 RFX3 RGS1 RGS19 RGS3 RIGI RLN2 RNASEH1 RNF20 RPA2 RPL11 RPL13A RPL15 RPL21 RPL23A RPL5 RPRD1B RPS14 RPS20 RPS25 RPS6KA3 RPS6KA5 RPTOR RSPO1 RUNX2 S100A10 S100A8 S100A9 S100B SAMSN1 SASH1 SENP1 SERPINA4 SETD7 SFRP1 SFRP2 SFRP4 SFTPA1 SFTPD SH2B1 SH2B2 SH3KBP1 SHH SIM1 SIN3B SIRT1 SIRT7 SLC8A1 SMAD1 SMAD3 SMAD4 SMAD5 SMAD7 SMARCA1 SMARCA2 SMARCA4 SMARCB1 SMARCD1 SMARCE1 SMC3 SMPD1 SNAI1 SNAI2 SNRK SOD2 SOX11 SOX6 SP1 SP100 SP2 SPI1 SPOP SQSTM1 SRA1 SRC SRF SRGAP1 SSBP2 ST14 STAG1 STAM STAM2 STAMBP STAP2 STAT1 STAT3 STAT5B STAU1 STEAP4 STRAP STX2 STXBP4 STYX SULT2B1 SYK TARBP2 TBPL1 TBR1 TBX6 TCF20 TCF4 TCF7L2 TDG TEAD1 TEAD2 TEAD3 TEAD4 TERT TFAP2B TGFB1 TGFB2 TGFB3 TGFBR1 TGFBR2 TGM2 THY1 TLR2 TLR3 TLR4 TLR9 TMSB4X TNC TNF TNFAIP2 TNFAIP8 TNFRSF11A TNFRSF11B TNFRSF12A TNFRSF14 TNFRSF1A TNFRSF1B TNFRSF8 TNFSF11 TNFSF12 TNKS TOP2A TOPBP1 TOR2A TP53 TP63 TP73 TPM3 TRAF3IP2 TRAF4 TRAF6 TRAF7 TRAIP TREM1 TRG TRIM21 TRIM33 TRIM71 TUG1 TYMS UBE3A USP36 USP37 USP6 UTP18 VDR VEGFA VEZF1 VRK1 WASHC1 WDR5 WNT1 WNT3A WNT5A WNT7A WNT7B WT1 WWC1 WWP1 WWTR1 XRN2 YAP1 YBX3 YWHAB YWHAE YWHAQ YWHAZ YY1 YY2 ZBTB14 ZBTB16 ZBTB33 ZC3H14 ZMIZ1 ZMIZ2 ZNF217 ZNF300 ZNF382 ZNF384 ZNF410

Column: mmc5.xlsx-filtered_results-gene_a
Caption: Multimedia component 5
Genes (84): ADORA2B ANXA1 AXL C3 C5AR1 CCL4 CD2 CD226 CD40 CD44 CD55 CD6 CD74 CD96 CD99 COL12A1 COL16A1 COL17A1 COL18A1 COL4A5 COL6A1 COL6A2 COL7A1 COPA CRTAM CSF1 CXADR CXCR6 DLL1 EGFR EREG F11R FAM3C FAS FGFR1 FGFR2 FLT1 FPR3 GDF11 HLA-C HLA-DPA1 HLA-DPB1 HLA-E HLA-F ICAM1 ICOSLG IFNG IL1B IL6 JAG1 JAM3 KLRB1 LGALS9 LRP6 LTBR MDK MERTK NOTCH1 NOTCH2 NRG1 NRP1 NRP2 PDCD1 PDGFB PGRMC2 PLAUR PLXNB1 PLXNB2 SEMA4A SIRPA SPP1 TFRC TGFB1 THBS1 TIGIT TNF TNFRSF10B TNFRSF1A TNFRSF1B TNFSF12 TNFSF14 TNFSF9 VEGFA WNT7B

Column: mmc5.xlsx-filtered_results-gene_b
Caption: Multimedia component 5
Genes (78): ADGRE5 ADRB2 ALCAM APP AREG C3AR1 CADM1 CCL4L2 CD44 CD47 CD58 CD83 CKLF CLEC2D COPA CXCL16 DAG1 EGFR ENTPD1 FAM3C FAS FASLG FGFR2 FLT1 FPR1 FPR3 FZD1 GAS6 GRN HBEGF HEBP1 HLA-E HRH1 ICOS IL1A IL1B IL6 JAG1 JAG2 KLRC1 KLRC2 LILRB2 LRP1 LTB LTBR MET MIF MS4A4A NECTIN1 NECTIN2 NETO2 NOTCH1 NOTCH2 NRG1 OSM PGF PILRA PLXND1 PTGER4 PTPRK RIPK1 RPS19 SEMA3F SEMA4D SLC1A5 SLC7A1 SORL1 SORT1 TGFB1 TGFBR3 TNFRSF12A TNFRSF14 TNFRSF1A TNFRSF9 TNFSF13B TNFSF9 VEGFA VEGFB

Column: mmc1.xlsx-Table_S1-gene
Caption: Multimedia component 1
Genes (1572): A2M A2ML1 A4GALT ABCA6 ABCA8 ABCA9 ABCB1 ABCC9 ABCG2 ABHD11 ABI3BP ABL2 ACKR1 ACKR3 ACTA2 ACTC1 ACTN1 ADAMDEC1 ADAMTS1 ADAMTS4 ADAMTS5 ADAMTS9 ADCY4 ADGRE2 ADGRF1 ADGRF5 ADGRG2 ADGRL4 ADGRV1 ADH1B ADH7 ADIRF ADM ADM5 ADRA2A ADRB1 ADRB2 AEBP1 AGL AGR2 AIF1 AKAP12 AKR1C1 AKR1C2 ALCAM ALDH1A1 ALDH1A3 ALDH3A1 ALOX5AP AMD1 ANGPT2 ANGPTL4 ANGPTL5 ANGPTL7 ANKRD36C ANKRD37 ANPEP ANTXR1 ANXA1 ANXA5 AOX1 APCDD1 APOBEC3A APOC1 APOD APOE APOLD1 APP AQP1 AQP3 AQP5 AQP9 ARC AREG ARG2 ARHGAP29 ARHGEF15 ARID5B ARL4A ARL4C ARL4D ARL5B ART4 ASIP ASPG ASPN ATF3 ATF7IP2 ATG9B ATP10B ATP1A2 AXL AZGP1 B3GNT5 B3GNT7 B4GALT5 BAALC BAG3 BAMBI BARX2 BASP1 BATF BBC3 BCAM BCAN BCAS1 BCAT1 BCL2A1 BCO2 BGN BICC1 BIRC3 BLNK BMP2 BMP3 BNIP3 BOC BST2 BTG2 BTNL9 C11orf96 C12orf75 C14orf132 C1QA C1QB C1QC C1QTNF3 C1QTNF7 C1R C1S C1orf116 C1orf162 C2CD4B C3 C3AR1 C3orf52 C5AR1 C6orf132 C6orf141 C7 CA12 CA2 CA3 CA4 CADM3 CALCRL CALD1 CALHM6 CALML3 CALML5 CAMK2N1 CAPN14 CAPN3 CAPS CASP14 CASQ2 CAV1 CAV2 CAVIN1 CAVIN2 CAVIN3 CCDC102B CCDC144A CCDC3 CCDC69 CCDC71L CCDC80 CCK CCL14 CCL18 CCL19 CCL2 CCL20 CCL21 CCL22 CCL23 CCL3 CCL3L1 CCL4 CCL4L2 CCL5 CCL8 CCN1 CCN2 CCN5 CCND1 CCND2 CCR1 CCR7 CCRL2 CD14 CD163 CD177 CD2 CD200 CD24 CD300A CD300E CD300LB CD34 CD36 CD3D CD3G CD44 CD48 CD52 CD53 CD55 CD68 CD69 CD7 CD74 CD79B CD83 CD84 CD86 CD8A CD93 CDA CDC42EP1 CDC42EP3 CDC42EP4 CDH1 CDH11 CDH13 CDH19 CDH3 CDH5 CDH6 CDKN1A CDKN1C CDKN2A CDKN2AIP CDKN2B CEACAM4 CEACAM5 CEACAM6 CEACAM7 CEBPD CEL CEMIP CEP126 CES1 CFD CFH CH25H CHCHD10 CHCHD6 CHI3L1 CHI3L2 CHN1 CHRDL1 CHST6 CITED2 CITED4 CKB CKS2 CLCA2 CLCA4 CLCF1 CLDN1 CLDN11 CLDN16 CLDN3 CLDN4 CLDN5 CLDN7 CLEC12A CLEC14A CLEC2B CLEC4E CLEC5A CLIC2 CLIC3 CLIC4 CLMP CLSTN2 CLU CMIP CNFN CNKSR3 CNN1 CNTN4 COL12A1 COL14A1 COL15A1 COL17A1 COL18A1 COL1A1 COL1A2 COL3A1 COL4A1 COL4A2 COL4A3 COL5A1 COL5A2 COL6A1 COL6A2 COL6A3 COL8A1 COL8A2 COLEC12 COLGALT2 COTL1 COX4I2 COXFA4L2 COXFA4L3 CP CPE CPLX1 CPM CPQ CPVL CRABP1 CRABP2 CRB3 CREB5 CREG2 CRIP2 CRISPLD2 CRLF1 CRTAC1 CRYAB CRYBG1 CRYM CSF1 CSF1R CSF2 CSF2RB CSF3 CSF3R CSRP2 CST6 CST7 CSTA CSTB CTHRC1 CTLA4 CTSC CTSF CTSK CTSS CTSV CTSZ CXCL1 CXCL10 CXCL12 CXCL14 CXCL17 CXCL2 CXCL3 CXCL8 CXCR3 CXCR4 CXCR6 CYB561A3 CYBB CYBRD1 CYGB CYP1B1 CYP26A1 CYP26B1 CYP3A5 CYP4B1 CYSRT1 CYTIP CYTL1 CYYR1 DAAM1 DAB2 DAPL1 DAPP1 DCDC1 DCLK1 DCN DCT DDIT3 DDIT4 DDR2 DEFB1 DEGS2 DENND2C DEPP1 DHRS9 DIO2 DIPK2B DIRAS3 DKK2 DKK3 DLC1 DLK1 DLL1 DLL4 DMRTA2 DNAAF1 DNAI3 DNAJA1 DNAJA4 DNAJB1 DNAJB4 DNAJC18 DNASE1L3 DOC2B DOK2 DPT DPYSL2 DPYSL3 DRAM1 DSC2 DSC3 DSG1 DSG3 DSP DST DUOX2 DUSP1 DUSP10 DUSP2 DUSP4 DUSP5 DUSP6 EBF1 EBF3 ECM1 ECRG4 ECSCR EDIL3 EDN1 EDNRB EEIG1 EFEMP1 EFHD1 EFNA1 EFNB2 EGFL7 EGR1 EGR2 EGR3 EHD3 EHF ELF3 ELK3 ELL2 ELN ELOVL5 ELOVL7 EMCN EMILIN2 EMP1 EMP3 EMX2 ENC1 ENG ENPP1 ENPP2 ENPP6 ENTPD1 EPAS1 EPHA2 EPPK1 EPS8 EPS8L1 EREG ERF ERICH5 ERN1 ERO1B ERRFI1 ESAM ETS1 ETS2 EVI2B EVPL EXOC6 EXPH5 F13A1 F2R F2RL1 F2RL2 F3 F8 FABP4 FABP5 FAM107A FAM110D FAM13C FAM162B FAM169A FAM241A FAM3B FAM3D FBLN1 FBLN2 FBLN5 FBN1 FBP1 FBXO32 FCER1A FCER1G FCGR1A FCGR2A FCGR2B FCGR3A FCGRT FERMT2 FGF7 FGFBP1 FGFBP2 FGFR1 FGL2 FGR FHL1 FHL2 FHL5 FHOD3 FIBIN FILIP1 FILIP1L FLI1 FLNA FLNB FLT1 FLT4 FMO1 FMO2 FMO3 FMOD FN1 FNIP2 FOLR2 FOS FOSB FOSL1 FOXC1 FOXD3 FOXQ1 FPR3 FRMD4B FRZB FSCN1 FSIP1 FST FSTL1 FTL FXYD1 FXYD5 FXYD6 FYB1 FZD10 G0S2 GABRP GADD45A GADD45B GADD45G GALNT15 GALNT5 GAPDHS GAS1 GAS2L3 GAS6 GASK1B GATA2 GATM GBP1 GBP2 GBP4 GCNT2 GCNT3 GDA GDF15 GDPD3 GEM GFRA1 GFRA3 GGT5 GIMAP1 GIMAP4 GIMAP5 GIMAP6 GIMAP7 GIMAP8 GJA1 GJA4 GJB2 GJB3 GJB4 GJB6 GJC1 GJC3 GLA GLDN GLIPR1 GLRX GLS GLT8D2 GMFG GMPR GNG11 GNGT1 GOLM1 GPAT3 GPC3 GPHA2 GPIHBP1 GPM6A GPM6B GPNMB GPR132 GPR143 GPR146 GPR183 GPR34 GPR65 GPR84 GPRC5A GPX2 GPX3 GREM2 GRHL3 GRP GSTM3 GUCY1A1 GUCY1A2 GYG1 GYPC GZMA GZMB GZMK H1-2 H1-3 H2AC6 H4C3 HAMP HAND2 HAPLN3 HAS2 HBA1 HBA2 HBB HBEGF HBG2 HCAR2 HCAR3 HCK HCLS1 HCST HEG1 HES1 HES4 HES5 HEY1 HGF HHEX HHIP HIGD1B HILPDA HLA-DMA HLA-DMB HLA-DPA1 HLA-DPB1 HLA-DQA1 HLA-DQA2 HLA-DQB1 HLA-DRA HLA-DRB1 HLA-DRB5 HMGA1 HMGB2 HMGCS1 HMOX1 HOMER2 HOMER3 HOPX HOXD10 HOXD8 HOXD9 HP HPGD HPGDS HRH2 HRK HS3ST1 HSD11B1 HSD17B2 HSPA1A HSPA1B HSPA1L HSPA5 HSPA6 HSPA8 HSPB6 HSPB8 HSPD1 HSPG2 HSPH1 HTRA1 HTRA3 HYAL2 HYCC1 ICAM1 ICAM2 ICAM4 ICOS ID1 ID2 ID3 ID4 IER2 IER3 IER5 IER5L IFFO2 IFI27 IFI30 IFI44L IFI6 IFIT1 IFIT2 IFIT3 IFITM2 IFITM3 IFNG IFRD1 IGF1 IGFBP2 IGFBP3 IGFBP4 IGFBP5 IGFBP6 IGFBP7 IGSF1 IGSF6 IL10 IL10RA IL18 IL1A IL1B IL1R1 IL1R2 IL1RN IL20 IL20RA IL23A IL2RB IL32 IL33 IL36G IL3RA IL4I1 IL6 IL7R INHBA INHBB INMT INSIG1 INSR INTS6 IRAG1 IRAG2 IRF1 IRF4 IRF6 IRF8 IRS2 IRX1 ISG15 ISG20 ISLR ISM1 ITGA1 ITGA10 ITGA2 ITGA3 ITGA5 ITGA6 ITGA7 ITGA8 ITGAX ITGB2 ITGB4 ITGB8 ITGBL1 ITIH5 ITM2A ITPKC IVNS1ABP JAM2 JAM3 JAML JCAD JUN JUNB KALRN KANK3 KCNE4 KCNJ13 KCNJ8 KCNK1 KCNK5 KCNMA1 KCNN4 KCTD12 KDM6B KDR KERA KHDRBS3 KLF10 KLF2 KLF5 KLF6 KLHL6 KLK11 KLRB1 KLRC1 KMO KPNA2 KRT12 KRT13 KRT14 KRT15 KRT16 KRT17 KRT18 KRT19 KRT23 KRT24 KRT27 KRT3 KRT4 KRT6A KRT7 KRT78 KRT8 KYNU LAD1 LAIR1 LAMA2 LAMA3 LAMA4 LAMB1 LAMB2 LAMB3 LAMC2 LAPTM5 LARP6 LCN2 LCN6 LCP1 LCP2 LDB2 LDHB LDLR LEPR LFNG LGALS1 LGALS3 LGALS7 LGALSL LGI4 LHFPL6 LHX6 LIFR LILRB2 LIMS2 LIPH LMCD1 LMO2 LMO4 LMO7 LMOD1 LMTK3 LOX LPL LPP LRATD1 LRATD2 LRG1 LRRC26 LRRC32 LRRC8A LSAMP LSP1 LST1 LTB LTBP2 LUM LY6D LY6E LYN LYPD2 LYPD3 LYVE1 LYZ LZTS1 MACC1 MAF MAFB MAL MAL2 MAMDC2 MAN1A1 MAP1B MAP3K20 MAP3K8 MARCKSL1 MARCO MAST4 MAT2A MBOAT2 MCAM MCOLN3 MCTP1 MDK MDM2 MEDAG MEF2C MEOX1 MESP1 MFAP4 MFAP5 MFGE8 MFSD2A MGARP MGLL MGP MGST1 MID1IP1 MIDN MITF MLANA MME MMP1 MMP10 MMP19 MMP2 MMP28 MMP3 MMP7 MMP9 MMRN1 MMRN2 MNDA MOXD1 MPEG1 MPZ MPZL3 MRC1 MRPS24 MRTFB MS4A4A MS4A6A MS4A7 MSC MSLN MSMB MSMO1 MSN MSR1 MSRB3 MSX1 MT1A MT1E MT1G MT1H MT1M MT1X MT2A MUC1 MUC16 MUC21 MUC22 MUC4 MXD1 MXRA5 MXRA8 MYADM MYC MYCT1 MYEOV MYH11 MYH14 MYL9 MYLK MYO1G MYOC MYOT MYRIP NABP1 NANOS1 NBEA NCCRP1 NCF2 NCOA7 NDNF NEDD9 NEGR1 NES NEURL1B NEXN NFATC2 NFIB NFKB1 NFKBIA NFKBID NFKBIZ NHERF2 NID1 NINJ1 NKG7 NLRP3 NMB NNMT NOS3 NOSTRIN NOTCH4 NOVA2 NPDC1 NPTX2 NQO1 NR2F1 NR2F2 NR4A2 NR4A3 NR5A2 NRARP NRDE2 NRIP1 NRN1 NRP1 NRXN1 NTM NTN4 NTRK2 NTRK3 NUAK1 NUAK2 NUMBL NUPR1 NUSAP1 OAF OAS1 OASL OCLN ODC1 OGN OLFM1 OLFML2B OLFML3 OLR1 OSMR OSR2 OTOP2 OTUD1 OTULINL OVOL1 P2RX7 P2RY13 P2RY14 PALLD PALMD PAMR1 PAPPA PARD6B PAX3 PAX6 PCDH17 PCDH7 PCK1 PCOLCE PCOLCE2 PCSK1N PCSK2 PDE2A PDE4B PDGFA PDGFB PDGFD PDGFRA PDGFRB PDGFRL PDK4 PDLIM3 PDP1 PDPN PDZK1IP1 PECAM1 PEG10 PELI1 PENK PFKFB3 PGF PGM5 PGR PHACTR1 PHACTR4 PHLDA1 PHLDA2 PHLDB2 PI16 PIGR PIK3AP1 PIK3R3 PIM1 PIR PITX1 PITX2 PKHD1L1 PKIB PKP2 PLA2G2A PLAAT2 PLAAT4 PLAC8 PLAC9 PLAT PLAU PLAUR PLCB4 PLCG2 PLCXD3 PLEK PLEKHO1 PLIN2 PLIN5 PLK2 PLK3 PLN PLOD2 PLP1 PLPP3 PLSCR1 PLSCR4 PLTP PLVAP PLXDC1 PLXNC1 PMAIP1 PMEL PMEPA1 PMP2 PMP22 PNP PNRC1 PODN PODXL POF1B POLR1F POLR2J3 POSTN POU2F2 POU3F3 PPIF PPL PPP1R12B PPP1R14A PRDM1 PRDM8 PRELP PREX2 PRF1 PRKAR2B PROX1 PRRG4 PRRX1 PRSS22 PRSS23 PRSS27 PRUNE2 PRXL2A PSAT1 PSCA PTGDS PTGER4 PTGS2 PTMA PTMS PTN PTP4A3 PTPRB PTPRC PTPRE PTPRG PTPRM PTTG1 PTX3 QPCT RAB11FIP1 RAET1G RAET1L RALGAPA2 RAMP1 RAMP2 RAMP3 RAP2B RARRES1 RARRES2 RASD1 RASGEF1B RASGRP3 RASSF6 RB1 RBM47 RBMS3 RBP4 RBP7 RCAN1 RCAN2 RCN3 RCSD1 RDH10 RECK REL RERGL REV3L RGCC RGS1 RGS12 RGS16 RGS18 RGS2 RGS4 RGS5 RHCG RHOB RHOBTB3 RHOF RHOH RHOJ RHOU RHOV RIPOR2 RNASE1 RNASE2 RNASE6 RND1 RND3 RNF152 RNF19B RNF223 RNF39 ROBO4 RORB RPGR RPS3 RPS4Y1 RRAD RSPO2 RSPO3 RUNDC3B RUNX1T1 RUNX3 S100A1 S100A11 S100A14 S100A16 S100A2 S100A8 S100A9 S100B S100P S1PR1 SAA1 SAA2 SACK1B SAMD9 SAMHD1 SAMSN1 SCARA5 SCD SCEL SCGB2A1 SCIN SCN1B SCN3B SCN7A SCRG1 SDC2 SDC3 SDCBP2 SEC16B SELE SELENOM SELENOP SELP SEMA3A SEMA3B SEMA3C SEMA4A SEMA5A SEMA6A SEMA6B SERINC2 SERPINA1 SERPINA5 SERPINB1 SERPINB2 SERPINB5 SERPINB9 SERPINE1 SERPINE2 SERPINF1 SERPING1 SERPINH1 SERTAD1 SFN SFRP1 SFRP2 SFRP4 SFRP5 SGCA SGK1 SGMS2 SH3BP5 SHE SLA SLAMF7 SLAMF8 SLC11A1 SLC12A2 SLC16A3 SLC1A3 SLC20A1 SLC24A5 SLC26A2 SLC26A4 SLC2A1 SLC2A3 SLC34A2 SLC38A2 SLC39A14 SLC40A1 SLC4A11 SLC4A4 SLC5A3 SLC6A14 SLC6A6 SLC7A11 SLC7A2 SLC7A5 SLCO2A1 SLCO2B1 SLCO4A1 SLIT3 SLPI SLURP1 SMAD9 SMIM22 SMIM5 SMOC2 SMTN SNAI1 SNAI2 SNCA SNCG SNX10 SOCS1 SOCS2 SOCS3 SOD2 SOD3 SOX10 SOX17 SOX18 SOX4 SOX7 SOX9 SPARC SPARCL1 SPI1 SPINK5 SPNS2 SPOCK1 SPON1 SPON2 SPP1 SPRR1B SPRR2A SPRR3 SPRY1 SPRY2 SQLE SRGN SRPX SSTR2 ST14 ST3GAL4 STAB1 STAT4 STC1 STEAP4 STMN1 STOM SUCO SULF2 SULT2B1 SUSD2 SVEP1 SYNJ2 SYNM SYNPO2 SYP TAC1 TACR1 TACSTD2 TAGAP TAGLN TAMALIN TBX3 TC2N TCEAL2 TCEAL7 TCEAL9 TCF4 TCHH TCIM TEK TENT5A TESC TFAP2B TFEC TFF3 TFPI TFPI2 TFRC TGFBI TGFBR2 TGFBR3 TGM1 TGM2 THBD THBS1 THBS2 THBS4 THSD4 THSD7A THY1 TICAM1 TIE1 TIFA TIMP1 TIMP2 TIMP3 TIMP4 TINAGL1 TINCR TKT TLCD3A TLR2 TLR7 TM4SF1 TM4SF18 TM7SF2 TMC5 TMCC3 TMEM100 TMEM119 TMEM120B TMEM176A TMEM176B TMEM204 TMEM233 TMEM255B TMEM40 TMEM45A TMEM47 TMEM70 TNC TNF TNFAIP2 TNFAIP3 TNFAIP6 TNFAIP8 TNFRSF10D TNFRSF11B TNFRSF12A TNFRSF1B TNFRSF21 TNFSF14 TNFSF9 TNNI2 TNNT1 TNNT3 TNS1 TNS4 TNXB TP53BP2 TP63 TPM1 TPM2 TPPP3 TRAF1 TRAF4 TREM1 TREM2 TRIB1 TRIM16 TRIM25 TRIM36 TRIM63 TRNP1 TRPM1 TSC22D1 TSC22D2 TSHZ2 TSPAN1 TSPAN7 TSPAN8 TTC9 TTN TUBA1A TUBA1C TUBA4A TUBB2A TUBB2B TWIST1 TWIST2 TXN TXNIP TXNRD1 TYMP TYR TYROBP TYRP1 UBB UBE2S UGCG UGDH UPK1B UPP1 VAMP5 VCAM1 VCAN VCL VEGFA VGLL3 VIM VIT VMO1 VMP1 VSIG2 VSIG4 VSNL1 VWF WFDC1 WFDC2 WNT5A WNT6 WWTR1 XCL1 XCL2 XDH YOD1 YPEL2 ZBTB43 ZC3H12A ZC3HAV1 ZEB1 ZEB2 ZFAND2A ZFHX4 ZFP36 ZFP36L1 ZFP36L2 ZG16B ZNF165 ZNF217 ZNF267 ZNF385D ZNF431 ZNF503 ZNF750 ZSWIM6
